Paper: PMC5662763
Source: Rummagene, which extracts columns of genes from supplementary tables. Genes are given as human symbols even where the study used another organism, and not in the table's order.

Column: 41598_2017_13099_MOESM4_ESM.xlsx-Supplementary_Table_S3-Unnamed_4
Caption: Supplementary Table S3
Genes (176): FOXK2, HAUS6, CTBP2, DNAAF5, C6orf62, MIIP, BCL11A, CCN4, STK32B, PDE4C, GNB1, EGLN2, ADAP2, AFDN, CFLAR, ACVRL1, AFAP1L1, FBXO10, GRB2, PRDM15, CILP2, TMC6, FGF9, CYFIP1, CLYBL, NFASC, CEP104, CTF1, TRA2B, DLC1, SETBP1, CACNA1E, ZFP69B, MED16, FARP1, RPS6KA2, REG4, TFDP1, COL11A2, SREK1, AVPI1, ZAP70, CRYL1, UNCX, PTPRF, ABL1, GNAL, ABCB9, HGS, TP73, TTLL11, EHMT1, CD40, ANKRD11, C11orf16, MCF2L, XKR6, TRIOBP, SNCA, DPP9, CCR6, LVRN, TSSK2, TNXB, TAF10, DNAH17, RERE, FAM78B, NEUROD2, ZBTB21, LPCAT1, PPP1R18, KCNJ10, KCNQ4, NCDN, C20orf204, KCNH1, PCSK7, ZNF343, MUC5B, TFAP4, TREML4, FSD1L, CACNB1, GRAMD4, C5orf58, ST6GAL1, SLC30A6, DNAJA1, DOK3, OVOL1, FRMD6, GNG4, TRAPPC9, MEGF11, SFMBT2, GLI2, UBE3C, WDR20, APEX1, PRKDC, LMX1B, NPEPPS, CPA4, ANKK1, MTARC1, BSG, TBL3, TSPYL4, TMEM95, ZNF3, TADA2B, JARID2, GIMAP1, NTRK1, ANO7, BAHD1, CD1D, RNF130, CSTF1, SNED1, BRSK1, SSU72, ENGASE, PRDM14, VEGFA, GJA9, MVB12A, LHX9, RBPMS, TRAPPC12, LRFN1, PTPRN2, C3orf70, PON3, GGT6, PRRC2A, AGO2, OOEP, MB, RAB5C, TANGO6, TMEM88, PDE6A, VWA1, POC1A, CHCHD6, CNGA3, GRIN2D, NPSR1, MND1, LRRC27, KRT7, GUCY2D, CCDC136, LDLRAD1, PTGFRN, DTNB, SOS1, ARHGEF25, ZC3H3, CMKLR2, MDC1, TRIM39, FAM107A, SLC2A7, TSPAN17, GALNS, FAM13A, NOTCH3, WFIKKN2, RSPH6A, ADGRD2, KLHL6, SLC41A1, CACNB4

Column: 41598_2017_13099_MOESM5_ESM.xlsx-Supplementary_Table_S4-Unnamed_4
Caption: Supplementary Table S4
Genes (167): FAM107A, ADAP2, PDE6A, MORN1, RBPMS, GNAL, PCSK7, TFDP1, HIPK2, SETBP1, CACNB1, TANGO6, NPEPPS, ABCB9, GNB1, FSD1L, NEUROD2, TADA2B, FARP1, PTPRF, NHSL3, HAUS6, SLC35F6, PRDM14, SNED1, XKR6, RSPH6A, LHX9, TTLL11, PTPRN2, KCNQ4, CATSPERG, ADGRD2, PTGFRN, FOXK2, AVPI1, ZC3H3, COL11A2, AFAP1L1, C5orf58, DTNB, LRCH1, TANC1, ANKK1, FGFR2, CHCHD6, CSTF1, INTS4, WFIKKN2, FAM209B, CCDC136, EGLN2, RNF130, CACNB4, DNAAF5, ALX4, NKX3-2, CARD14, EHMT1, GULP1, CFLAR, PPP1R18, THAP4, NCDN, TFAP4, POC1A, APEX1, DNAH17, MEGF11, MYADML2, CCN4, CAPN15, GGT6, DHRS12, CLYBL, SOS1, FBXO10, KCNH1, PRKDC, OOEP, ACVRL1, C11orf16, SLC2A7, FAM13A, CMKLR2, NPSR1, DIABLO, ANKRD11, NTRK1, TNXB, GAK, CNIH2, DPP9, ZNF343, ZAP70, VWA1, CACNA1D, GRAMD4, COL26A1, ZBTB21, TRIM39, C20orf204, LRFN1, MED16, MB, ABLIM2, TRA2B, SH3BP4, TMC6, CTF1, TP73, KCNJ10, CCL22, CNGA3, MUC5B, MIIP, TSPYL4, DDAH1, OVOL1, PDE4C, PRRC2A, RERE, KLHL6, UNCX, BPIFB2, MTARC1, HGS, FRMD6, RAB5C, LDLRAD1, TBL3, FURIN, MARK4, AGO2, C3orf70, GALNS, MCF2L, INPP5A, TSPAN17, JARID2, SREK1, CYFIP1, ABL1, CACNA1E, SFMBT2, DOK3, FGF9, CTBP2, TBCD, CILP2, TREML4, MYL3, ING5, SETD3, SNCA, PBX4, LMX1B, XKR4, ZFP69B, CCR6, TRIOBP, TRAPPC12, SLC30A6, GRIN2D, ST6GAL1, NOTCH3, BSG

Column: 41598_2017_13099_MOESM2_ESM.xlsx-Supplementary_Table_S1-Unnamed_4
Caption: Supplementary Table S1
Genes (168): MRPL23, FAM107A, MACROD1, HAUS6, TTLL11, STK32A, DIP2C, BDH1, NPSR1, DNAH17, MED16, TRIM15, FOXK2, ST6GAL1, GNA12, STUM, GRIN2D, SREK1, ABL1, PLEKHM3, HMGCS2, FBXO10, ADGRD2, HIPK2, PFDN5, PTPRF, FAM13A, FURIN, TRIOBP, NHSL3, CCNL2, KCNT1, CFLAR, PRDM15, RSPH6A, POC1A, FARP1, FOLR1, DOK3, AFAP1L1, TADA2B, TREML4, CILP2, TBCD, LAMA4, MB, TM9SF4, CACNA1E, USP22, ING5, ANKRD11, ALX4, SNED1, AJAP1, CFAP299, NCK2, INPP5A, AIRE, SLC30A6, KRT24, CHCHD6, C20orf204, EPHB4, MAML2, TP73, KLHL6, PBX4, MYADML2, BRD3, CD180, PDE6A, DIABLO, LOC728743, LRFN1, LHX9, GRAMD4, TFAP4, C3orf70, NR4A2, GUCY2D, SETD3, CDH13, MINDY4, PDXK, KCNH1, MIIP, DLC1, DTNB, GRB2, KCNQ4, MAPK8IP3, ABCB9, IGF2R, CCR6, SNCA, CTBP2, PPT2, FGFR2, PRDM6, NCDN, DLGAP2, INTS4, TFDP1, CHD5, DDAH1, GAK, ZBTB9, CNIH2, MTARC1, CAAP1, SH3BP4, NTRK1, ANO7, CACNA1D, TRIM39, TSPAN17, AVPI1, TRAPPC9, CHCHD5, PTPRR, LVRN, ZC3H3, MEGF11, PRDM14, XKR6, COL11A2, CSTF1, NPEPPS, SOS1, KIRREL1, ZNF77, ECSIT, CNGA3, HGS, PCSK7, DRC10, RAB5C, SFMBT2, ZAP70, ANKK1, PEPD, WDR81, FGF9, PRRC2A, XKR4, MORN1, ADAP2, ZNF343, LGALS8, GULP1, RTP5, CUX2, MCF2L, LPCAT1, GNAL, MARK4, PAX6, ZFP69B, FSD1L, AGO2, FUCA2, ARHGEF2, C11orf16, HSPA12B, CLYBL, TAPBP, APEX1, TSSK2

Column: 41598_2017_13099_MOESM7_ESM.xlsx-Supplementary_Table_S6-Unnamed_4
Caption: section. †FDR significant (for uncorrected P-value and FDR q-value see Supplementary Tables S1 to **S6**)  Supplementary Table S6
Genes (174): GRB2, PRDM15, MACROD1, FAM13A, UNCX, PSMA3, FGGY, ANKRD11, FSD1L, KCNT1, RAB27A, FOXK2, LHX9, LDHA, LRIG3, KLHL6, TNXB, APEX1, SLCO4A1, C20orf204, DTNB, BMP4, TESC, IGF1R, TSPAN17, AFAP1L1, PIWIL1, PTPRN2, TSSK2, SREK1, XKR4, RPS6KB2, TRAPPC12, AJAP1, CTBP2, ZBTB9, BNC2, BDH1, CCNL2, PNPLA6, APEH, IGF2R, SNX8, COL4A4, GARIN1A, VPS28, CITED2, ALX4, COL11A2, MAD1L1, TAPBP, EDNRB, MS4A13, KRT24, TTLL11, LRRTM4, EIPR1, PLEKHM3, PBX4, PRRC2A, WIPF2, LRFN1, GULP1, PTGFRN, PRDM6, AMOTL2, EPHB4, EDAR, PIRT, NPSR1, THOP1, ADAP2, DDAH1, TADA2B, CC2D1B, NKX2-6, MIIP, OPRM1, ING5, ZNF35, CD180, RGS12, SLC22A6, TCOF1, GRAMD4, MEI1, MISP, LGALS8, PTPRR, NR6A1, DIP2C, GALNT7, INPP5A, NKX6-2, OR6K6, CAMTA1, IKZF1, ZNF778, TMEM244, PDXK, TP73, MINDY4, CNIH2, RPS6KA2, C3orf70, STK32A, CFD, ARHGEF2, TRIM39, PRDM16, CCR6, ZDHHC6, BRD3, CHCHD5, CRAMP1, LVRN, MORN1, PDE6A, BRSK1, CHFR, USP22, CFAP299, CDH13, XKR5, AVPI1, AGO2, ZFPM2, MAML2, FARP1, PFDN5, NCK2, TBC1D8, DLGAP2, MED16, FOLR1, LAMA4, NCDN, CYFIP1, CRB3, FGF9, CAAP1, RAB5C, OPCML, FAT1, MYH7, STEAP4, UBE2G1, ANO7, KIRREL1, ZC3H3, MTARC1, OBSCN, NPEPPS, ARHGEF10, CILP2, GNAL, TMEM132C, TRIM26, HTRA1, YIPF2, SETBP1, DNAH17, REG4, LPCAT1, ERC2, RBPMS, OSTM1, RAP1GAP, DRC10, JAKMIP1, NR4A2, ZFP69B, DLC1, TFAP4

Column: 41598_2017_13099_MOESM6_ESM.xlsx-Supplementary_Table_S5-Unnamed_4
Caption: Supplementary Table S5
Genes (170): CHRNB4, RCN1, INPP5A, AIRIM, MGRN1, HAGH, CARM1, AJAP1, DLC1, NBEAL2, FHDC1, SPATA20, CFAP92, ATPAF1, RPL28, FOXK1, GNB1, ECM1, YIPF2, MED28, EFNA2, MCM10, WIPF2, SLC6A3, BMP4, GGT6, ITPK1, LHX9, ACIN1, KATNB1, UNC119, FGFR3, TGFB2, KLHL6, PPP1R15B, LGALS4, PNPLA6, GUCY2D, RING1, FAM91A1, TNXB, AGAP1, STEAP4, ERICH1, PPP1R12B, PCYT2, MSX1, RPS6KA2, FSD1L, TLL2, LRRC27, UNKL, PTPRN2, UNC5B, GRIN2D, CROCC, PAK6, SLC2A2, BNC2, ERMP1, ZNF165, CBX6, RNF17, NANOS1, GLI2, CCN6, EXOSC4, MAD1L1, RUNDC3A, CD37, CHD5, ANKS6, MAPT, SBNO2, PTGR1, C3orf70, RGS12, HSD17B8, TBX15, CFD, PTPRU, MEI1, MROH7, LGALS2, ZNF512B, BRSK1, MVB12A, ZC3H3, CRYBG2, STC2, TRPV1, MYH10, CD180, B3GAT1, CRYL1, SMIM3, TBL3, KCNT1, KCNQ4, LOC728743, ERC2, FARP1, KALRN, LRIG3, UNCX, PRKRIP1, GRB2, LPCAT1, WRAP73, FOXK2, CCR6, DNAAF5, LVRN, NPEPPS, GLI3, DVL1, SPDYE3, USP7, PCBP4, GRAMD4, USP22, PRSS12, RNF43, NDST1, SAMD11, FAM78B, TFF2, CNTLN, GJA9, GADD45GIP1, CELF4, SSU72, ZNF35, GALNT7, NKX6-2, EGLN2, CELSR3, SLC8A1, TTLL11, MYOM2, FHAD1, FAM13A, CIMAP1B, PAX6, MEIS2, ABLIM2, KIFC1, TADA2B, SQSTM1, TBC1D8, TP73, ISL2, MXD3, KCNK4, PANX2, NOTCH3, LGALS8, EN1, TMEM88, EDAR, ENGASE, PRDM15, CILP2, TTC7A, STOX1, REG4, CACNA1D, TMEM125, CD6, ATG16L2

Column: 41598_2017_13099_MOESM3_ESM.xlsx-Supplementary_Table_S2-Unnamed_4
Caption: Supplementary Table S2
Genes (175): OPCML, MTARC1, LVRN, HIPK2, DTNB, PAX6, FBXO10, MAML2, YIPF2, DIABLO, TRIM39, MINDY4, PAK6, PDE6A, CDCP2, PRDM14, FARP1, ANO7, CFLAR, PRRC2A, STK32A, SOS1, CDH13, IGF2R, C3orf70, TADA2B, APEX1, RTP5, FOXK2, KCNT1, TRIOBP, NTHL1, LRFN1, PDXK, MYL3, HAUS6, ALX4, ADGRD2, CD180, BDH1, SREK1, LGALS8, CUX2, GNAL, XKR6, FAM107A, LHX9, DOK3, SNCA, RIPOR1, TREML4, ARHGEF2, DLGAP2, NOTCH2, STUM, ABL1, RAB5C, WDR81, MAEA, TP73, MORN1, CHCHD5, CSTF1, KIRREL1, TM9SF4, AVPI1, FGF9, SFMBT2, PCSK7, FOLR1, GUCY2D, ANKRD11, MARK4, PLEKHM3, LAMA4, SNED1, C11orf16, PBX4, CNGA3, KCNQ4, ING5, ZNF77, NPEPPS, PFDN5, PRDM15, SLC22A6, ECSIT, MIIP, GRAMD4, STEAP4, TMEM132C, PEPD, ZC3H3, EP400, DLC1, KRT24, TBCD, RGS12, LRRC32, DIP2C, ST6GAL1, CTBP2, TSSK2, TSPAN17, TRAPPC12, CILP2, NPSR1, TAPBP, F10, MYADML2, MAPK8IP3, CACNA1E, ADAP2, GAK, USP22, CLYBL, HSPA12B, CNIH2, GNA12, FGFR2, DUSP1, KIFC1, NCDN, CHCHD6, SLC30A6, TASOR2, RSPH6A, TOR4A, MRPL23, TFDP1, EXOSC4, MACROD1, AIRE, DDAH1, PPP1R18, TTLL11, GRB2, FURIN, CHD5, MED16, ANKK1, SCN11A, TBL3, SMOC2, PTPRF, NR4A2, AJAP1, SETD3, TFAP4, AGO2, CC2D1B, CCNL2, KLHL6, GRK6, MCF2L, C20orf204, FAM13A, CCR6, LPCAT1, NTRK1, PRDM6, FSD1L, ABCB9, AFAP1L1, ARHGEF10, XKR4, IQSEC2, LOC728743, GRIN2D, GULP1, ZFP69B, DRC10, COL11A2, NHSL3, BRD3
